Source: Rummagene, which extracts columns of genes from supplementary tables. Genes are given as human symbols even where the study used another organism, and not in the table's order.

Genes (1075): CHD8, DMXL1, STRIP2, RPLP2, PSMF1, SYBU, CCDC88C, BICD2, ERCC6L, NEXN, SMTN, SRSF7, FAM53C, HCFC1, POM121, RAPH1, TKT, CEP57, RRP8, NEK9, PAXBP1, NFIX, DKC1, MSX1, EIF4G2, PLK4, ABL2, PNPLA6, CUL4B, CDK7, POM121C, PACS1, JPH1, DHX29, RBM7, SSR1, KDM3A, PPP4R3A, NHSL1, ZYX, NCAPH, TAF9B, SHROOM3, LARP1, HERC1, SLX4, TAF2, USP21, CPSF6, PJA1, CDC25A, NOL4L, RBM15, TMPO, PPP1R12C, PRP4K, CEP72, RPS3A, DARS1, ARHGAP21, GAPVD1, FIGN, TTK, EPB41L2, SSBP2, DST, CUL4A, TNS3, ATRIP, PFKP, PKP2, PRPF3, PHF2, CCAR2, ALMS1, HNRNPAB, PCNT, AFF4, ARHGAP35, RBM26, PKN2, KLC2, ERH, VASH2, STIM1, LENG1, BAIAP2L1, EIF4G1, AKAP1, TXLNG, PAICS, BRIP1, VIM, BCL2L12, GPRIN1, EMSY, KIF23, RASAL2, CLIP1, TWF1, RAB11FIP5, PRR14L, TTC28, MYBL2, TRIP11, FAM120A, ZC3H13, NAV1, HSPH1, AMOT, MTMR2, POLDIP2, KIF20A, USP20, PIAS1, TCOF1, REXO4, MEF2D, CRAMP1, TMEM192, AFDN, ARHGAP17, RFC1, SAMHD1, TSC2, GOLGA1, ANLN, KMT2A, HNRNPM, EIF3G, EFHD2, ARHGEF11, AGPS, PPM1E, PDPK1, CDS2, SNUPN, ZC3H4, LIPE, MAP4K4, RPTOR, RIF1, RPS2, FLII, RPUSD2, KIF1A, USP11, SMPD4, RBM20, MAP1A, FLNB, AUTS2, PKP4, MCM4, ERF, SUPT7L, ZNF428, MYC, AAAS, TCF3, PIGW, DDB1, KRI1, FOXO4, CEBPB, INCENP, ADAR, DIS3, G3BP1, IFIT3, ARHGAP29, ILF3, ANKRD34A, TJP1, ZNF318, NAB1, SP2, C2CD3, UBQLN4, PCDH9, GTSE1, LRRFIP1, NCOR1, WASHC2A, MANEAL, PHKA1, SYMPK, ALKBH5, OBI1, DDI2, SAMD4A, PHACTR2, TLN1, TRAK1, FBRS, CTNNB1, BAZ1A, CHD4, FLNA, HDLBP, IQSEC1, TMEM106B, CTPS1, TARBP2, TMUB2, RNF14, BAP1, NUP133, CXADR, UBXN6, SNW1, SENP3, MAZ, NR2C2, NPAT, CSTF2, LNPK, FKBP4, ROCK1, PSMA3, FCHO1, RUNDC1, HACE1, WDR20, TTC4, TRIM56, WASHC3, PCNP, TFAP4, SMARCA4, DBN1, PCF11, SEC31A, FOXK1, PHLPP2, NUP35, BZW1, DDX10, AAK1, DOCK7, IRS4, RIC1, MAP3K7, ATP2A2, SOS1, TAF1, DCAF1, STIP1, TONSL, AZI2, PRKD1, SRRT, CUX1, PBX2, PRPF8, GRK2, PROSER2, RETREG2, SLC4A2, PCBP2, STOM, WAC, LAMTOR1, NSL1, CDC42EP2, MTUS1, CHAMP1, TBC1D1, PHACTR4, ZMYM3, PPP1R9B, MEPCE, THOC2, KLF16, HOOK1, WIPF2, DYNC1LI2, CAPN15, TPD52L2, FANCM, NCOR2, CEP55, UBXN1, PRKDC, AFG2A, PACC1, EIF4E2, ZDHHC5, MARCKS, SKA3, JPT1, MFAP1, SEMA4B, THOC1, MINDY3, CDV3, BAZ2A, TBC1D22B, MELK, HIRA, AVEN, KANSL1, PSMD1, SMARCA5, PTPRF, KCTD12, CARMIL1, FNBP1L, TRAF4, SNAP23, GEMIN4, NUP210, PTK2, ESPL1, KIAA1671, EVL, GPKOW, ATAD2, RPL24, NFIC, AHNAK, RAD18, RNF169, INVS, ZNF608, NAA30, RPS4X, CNOT12, ECT2, TATDN2, SYTL4, SIK2, SEPTIN9, MACF1, TBC1D9B, NUMA1, ATP7A, STK38, CDK10, ZNHIT2, IQCE, CRY2, GRB10, TMEM41B, NOP14, TECPR2, ZNF644, GLE1, ARFGAP1, GYS1, GTF2I, FASN, ANAPC1, PPP1R12A, DNAJC12, DMAP1, AHCTF1, EDC4, HELZ, ZNF668, PDLIM4, RAF1, FHOD1, HUWE1, PPP1R13L, KANSL3, DENND4A, NDC1, PI4KA, CBX2, SLC7A6OS, ARHGEF12, MIA3, KLRG2, PRC1, SUPT6H, TANC1, ZNF629, RPAIN, SEC22B, UBE4B, MTOR, PWWP2A, TP53BP1, MYCBP, PKN1, CDC42EP1, HAUS6, ICE2, FBXO42, OSBPL3, CDCA2, CAMSAP3, CKB, YEATS2, PCNX1, PATL1, PPP1R10, BCOR, ACTMAP, KMT2B, DUS2, NCOA3, SLC39A10, BLM, GCC2, AKIRIN1, LIN28B, NUP98, MCM2, POGZ, PALM, SFT2D1, ZNF462, SLF2, YWHAQ, CCDC43, SLC1A5, FOXP2, HECTD1, SF3B1, FKBP15, RALGAPB, PRR5, TAB2, RALGPS2, DYNC1I2, ASAP1, AKT2, CDK11B, PSMA4, BCL11A, FERMT2, BCL7C, SGPL1, EIF3A, NFXL1, NELFA, PLEKHA5, NUFIP2, CDK5RAP2, KIZ, TP53BP2, MED13L, LRCH1, MTRR, YAP1, BCL9, CTNND1, TLE4, ARL2, ACIN1, RPRD1A, DLAT, MAP9, EIF4EBP2, BRF2, PLEKHG4, KNOP1, BAG3, ALPL, CAMSAP1, CEP170B, MARK2, NKX2-4, ESS2, USP10, IFIH1, SURF6, TBC1D22A, USP28, DACT3, PTPN2, ZNF609, BAD, RPS17, MAP7D1, ERBB2, PLEKHF2, PPIP5K2, PELP1, AEBP2, KANK1, DCTN2, RNF220, ASXL2, CSNK1A1, RPL23A, CDK16, RIOK2, RPS6, ANKRD11, KLC4, CORO7, YRDC, PDLIM5, MCM9, SOWAHC, RANBP9, MAP3K5, PIK3AP1, MRGBP, SFSWAP, GGA1, FIP1L1, PRRC2C, AMOTL2, NCAPD3, ARHGEF17, NFX1, MLLT11, CEP170, MAST2, USP16, SERBP1, XRCC5, ARF1, BCORL1, MAP1S, KIF18A, SDK2, IRS2, LSM14B, CRTC2, HERC2, RELCH, RNF8, TRMT1L, TASOR, SSH2, AIDA, PSIP1, UBA1, SCRIB, DYRK3, EXPH5, POP4, MGA, FIRRM, KDM1A, ZRSR2, LMO7, RCC1, CTCF, CGN, SOX13, MSL1, RABGAP1, C9orf72, ATG4B, ZNF431, CCT2, ZNF397, WIZ, PDCD2L, KIF3A, DNTTIP2, THOC5, PNISR, ZBTB3, PLEKHG3, PCYT1A, CAMKK1, KHDRBS1, RRP1, ELF1, RACGAP1, CDCA5, WDR62, GINS2, DCAF10, SCAMP3, EHBP1, SLC46A1, XRCC6, SIX4, NACA, RBM4, CHAF1B, HS1BP3, MMACHC, DNPH1, TRPS1, MDM4, ARHGEF18, RAPGEF2, APBA2, ATG2B, TPX2, CUL3, MAP2K4, DCP2, SRSF1, PBXIP1, KDM2A, MYSM1, ZER1, IRAK1, SACK1H, TRAFD1, CREBBP, CLASP2, CCDC86, TFIP11, ZFAND5, KCTD1, PHKA2, ATG16L1, ZNF106, UBE2O, TBC1D4, CCNL2, C2CD5, RBM23, ZC3HAV1, GEMIN7, VIRMA, RFX1, ITSN1, RRP15, PGM1, AKAP10, CLK4, TAF12, PRRC2B, RTN4, SPAG1, VAPB, KANK2, PARD3, MYEF2, TET1, NSFL1C, ID4, ZBTB7A, STUB1, APC, PDE7A, CTTNBP2NL, RPL14, BAG6, ASH1L, GFPT1, SUN1, PDE4A, BORCS6, CDC27, AKIRIN2, RANGAP1, STMN1, SMCR8, USP8, HYCC1, SNTB2, DDX17, WRAP53, PUS7, MAP3K4, MTFR1L, CDC42BPB, MPRIP, GAPDH, BIN1, ZC3HC1, LARP1B, PPP3CB, HNRNPA3, CDCA7L, MRTFA, FUBP1, MTMR3, AP3B1, DOCK4, RING1, PHLDB1, DNAJC19, SOBP, CFAP36, RRN3, RPS6KA5, MYL12B, SUFU, ATN1, DIP2B, PTPN13, INTS5, CSPP1, BRSK2, PRKRA, NUFIP1, SEC16A, NOP2, CIAPIN1, DOP1A, RPP25, EBAG9, ZNF592, KATNA1, DNAJC6, PLCB3, ATXN2, OGA, TAB1, RC3H1, UTP20, SUGP1, ZNF250, TBCEL, HSP90AA1, TBX18, MIDEAS, CPSF3, IGF2BP1, SND1, NME1-NME2, POLA1, MATR3, NUCLEOLIN, GOLGA5, SAP130, KIF14, CIC, TAX1BP1, LSM12, ZFHX3, CBARP, ATR, BCR, MTA1, POLE4, CDK13, MTA2, ATP13A3, SSX2IP, CHORDC1, PEAK1, EYA3, DEPDC1B, MAF1, FOXK2, STXBP5, KHSRP, SPIDR, NCKAP5L, PUM2, MAP3K2, LIMD1, ZNF579, CARHSP1, PPP1R13B, CPEB3, STK10, SMARCAD1, PDS5B, PPFIA1, ZKSCAN8, CABLES1, ADD3, SRP72, ROCK2, MARK3, ZRANB2, NBEAL2, SLC38A1, MAP7D2, SPATS2L, LIMA1, MVB12A, UCKL1, IQSEC2, WDFY3, RIPK1, TSLIG2, LEMD3, SNRNP70, ALDOA, RAB40C, SDCCAG8, CAD, PHETA1, CHTF18, CLINT1, RBM27, PARP1, DCAF5, SUPT5H, NF1, XPO6, SON, ANKS1A, ACSL4, PSMA1, RBM14, PTPN21, RNF2, SPATA7, RPRD2, ISCU, R3HDM2, CDC25C, TAF15, RFX7, TLE3, RETREG1, ABL1, KIF11, BOD1L1, CCDC9, DCP1A, RPL12, TEX2, LMNA, SPAG5, COBL, BACH2, ALX1, EEF1D, RMDN3, DIDO1, HMOX1, MOCS2, EML4, PRCC, ZNF746, OSBPL9, SNX27, ZSCAN21, SRCAP, ZBTB10, VPS13D, KMT2D, HIVEP1, CAMKK2, NPM1, DDX24, NCOA5, INPP5F, BRPF3, ARHGEF26, CGGBP1, EEPD1, GLI2, NISCH, GREB1, GDI2, NUP153, RFX2, COG3, PRKAB1, MKI67, LCOR, ITPRID2, SCNM1, FOXP1, CBLB, RAN, RENBP, USP42, STRN3, ISL2, PRKAG2, HDAC4, RFLNB, AKAP11, ATG9A, NIBAN2, XRN2, GORASP2, SPAG9, ARID4B, PPIL2, KRTCAP2, MINDY2, CENPF, PALB2, PPP1R14A, AKAP13, CSTPP1, MAGEB6, SCARF2, DBF4, ITPR3, SORBS3, PLCG1, SHB, PHF3, MAVS, MPDZ, HTT, SSBP3, SETD2, ZBTB21, PRKD3, TDRD3, RALGAPA1, KIFC1, LIN52, CEP41, MSANTD3, MDC1, EIF2B1, DAXX, CAST, MAP4, CBL, BRCA1, PLEKHG2, TBX20, SH3BP1, DENND5B, MYCBP2, MAP3K1, KHDC4, MON2, SUPT20H, APPL1, RBBP6, REPIN1, PRKD2, ZFC3H1, IBTK, SCML1, PAK2, CSTF3, KCTD5, MCPH1, ZNF239, POLA2, ABLIM1, ARFIP1, ZIC3, RPL31, LARP4B, SCAF11, SPECC1L, LUZP1, CLCC1, ANKRD27, RANBP2, ZNF460, NONO, ADNP, TRIM9, ARID1A, SYAP1, CTDP1, ACLY, TICRR, PABPC1, STBD1, JMY, GPSM2, MTDH, PI4KB, SEC63, SRRM2, ZNF638, FAM135A, PDXDC1, PLCD1, EPS15L1, DTL, SIK3, HNRNPU, MTCL1, ARHGEF10, DLG5, FSAF1, SMG9, ATXN7, DDX39A, ATP2B1, EIF4G3, ARHGAP12, NELFE, PAPOLG, RGPD8, RSBN1L, SPHK2, MPP2, NIFK, ZNF24, CNNM3, PGAM1, TMOD3, RDX, SNAPC4, GTPBP1, LIN54, SUGP2, MED14, SPTBN2, STXBP4, CLSPN, ZNF593, DFFA, CALU, BUB1, HAT1, EP400, BTBD1, PHC3, ERRFI1, MIA2, NCBP1, OSBPL11, EIF2S2, RBM10, PBRM1, GIGYF1, UBR5, CADPS2, SPEN, TPI1, MMGT1, SRRM1, HIRIP3, MCRIP2, CNOT4, FTSJ3, SHKBP1, RAD50, REPS1, TPST2, CDK12, ICE1, RBMS2, RREB1, MAGI3, SRSF6, H1-3, RBL2, VAMP2, IRF2BP1, SGO2, HP1BP3, DAGLB, SAFB2, ZNF48, YY1, CDC7, GTF3C2, MAP1B, LRRC40, CDKL5, UNK, PALM2AKAP2, USP32, RBM33, ACBD5, BRD8, BCAS3, TK1, MRE11, YTHDC2, USP36, PRICKLE3, MXRA7, SH3D19, SIPA1L1, TRIM25, ZEB1, YTHDC1, CCDC8, GLI3, C1QBP, IMMT, TBCK, PCDH7, POLR2A, LSM14A, GBF1, ADD1, ZNF787, EMD
Column: mmc1.xlsx-Serum-Gene

Genes (79): ABCD4, CPNE1, HDAC10, BLTP1, CNTRL, ZRANB3, ZNF155, NUCB2, CRAT, ZNF195, KIAA0586, SLC25A26, CITED1, NDUFAF6, SLC35A3, NUDT17, ULK4, UBIAD1, SH2B2, CENPA, CCDC74A, FBXO41, PCSK4, CDKN1A, ZFHX4, NUMA1, TMEM218, RAD51AP1, ZNF708, PCGF6, RANBP17, ATG13, ZNF227, FBF1, ZNF490, TMUB2, METTL26, MPPE1, TRMT2B, CCDC92, FAM76B, USP37, GIGYF2, TCF7L2, RPS6KL1, ERMP1, CLK4, PLEKHG2, PDCD6, SPATS2L, XRCC3, ARPC2, CCDC14, NAA20, EXOSC10, PARPBP, GRB10, TRIM28, HCFC1R1, SREK1IP1, CD70, BCAR1, MAPK12, DDX3X, SPART, PARP3, MFSD8, DCLRE1C, ZNF346, MRNIP, RAP1GAP2, ARMC6, TRAPPC2, NDRG4, ARMC10, CREM, LBX2, TRIQK, MANBAL
Column: mmc2.xlsx-Co-gene-Gene

Genes (16): RAD51AP1, CDKN1A, FAN1, TRIM28, ZRANB3, XRCC3, PARP3, KMT5C, HDAC10, TRPM2, LAG3, USP28, PARPBP, CATSPER1, FES, FANCG
Column: mmc3.xlsx-Sheet1-Primers_for_AS_Validation

Paper: PMC13782966 (part 2 of 2)
